Gene lists read by software from the paper's tables and supplementary files (Rummagene). Names were converted to human gene symbols, whatever the organism studied; row order is not kept.

Genes (21): AGPAT3, CCN6, CD163, DHRS12, FUZ, GLI2, HPSE, INPP4B, KLF16, LPGAT1, NTMT1, PARM1, PRSS58, PVR, RPGRIP1, SCARA5, SETD6, SIRT3, SMARCA5, THOC1, ULK2
Column: 10.1074_M117.782425_jbc.M117.782425-3.xlsx-Sheet1-RPV-1
Caption: Supplemental Data

Paper: PMC5481571
